Paper: PMC6139702
Gene lists read by software from the paper's tables and supplementary files (Rummagene). Names were converted to human gene symbols, whatever the organism studied; row order is not kept.

Column: JBM4-2-257.nxml--Gene_symbol
Caption: up‐ and downregulated genes in hMSC‐TERT relative to primary hMSC are described in Table **4**  Highest Significantly Up and Downregulated Genes in hMSC‐TERT Relative to Primary hMSCTERTMAGEC2PAGE5COL4A5PAGE2FAM133ATM4SF4CSAG1PAGE2BFOLR3C20orf186BEND5SOX11DPYSL4NDNTSPAN18KCNMB1TFSMOC1BEX1
Genes (20): BEND5, BEX1, BPIFB4, COL4A5, CSAG1, DPYSL4, FAM133A, FOLR3, KCNMB1, MAGEC2, NDN, PAGE2, PAGE2B, PAGE5, SMOC1, SOX11, TERT, TF, TM4SF4, TSPAN18

Column: JBM4-2-257-s002.xlsx-Supp_Table_2_-_all_CD_markers-Fold_change_for_all_CD_markers_compared_between_hMSC-TERT_and_primary_hMSC
Caption: Supporting Tables S1  Click here for additional data file
Genes (49): ALCAM, ANPEP, B2M, CD109, CD14, CD164, CD276, CD44, CD58, CD63, CD82, CD9, CD99, COL1A1, COL3A1, ENG, HLA-A, HLA-DRA, ICAM2, ICAM3, IFNGR1, IL1R1, ITGA1, ITGA2, ITGA3, ITGA4, ITGA5, ITGAE, ITGAV, ITGB1, ITGB2, ITGB3, KIT, MME, NCAM1, NECTIN2, NECTIN3, NRP1, NT5E, PDGFRA, PECAM1, SELE, SLC3A2, SPP1, TFRC, THY1, TNFRSF1A, TNFRSF1B, VCAM1

Column: JBM4-2-257-s002.xlsx-Supp_Table_3_-_OB_AD_CC_markers-Fold_change_for_all_OB_markers_compared_between_hMSC-TERT_and_primary_hMSC
Caption: Supporting Tables S1  Click here for additional data file
Genes (109): ACTB, ADA, ALPL, B2M, BGN, BMP2, BMP4, BST2, CCN1, CD24, CDH11, CLEC3B, COL11A1, COL12A1, COL14A1, COL16A1, COL18A1, COL1A1, COL1A2, COL3A1, COL4A1, COL4A2, COL4A5, COL5A1, COL5A2, COL6A1, COL6A2, COL7A1, COL8A1, COL8A2, CTHRC1, CTSK, CXCL2, CXCL8, DCN, DLX5, ELN, EPHA2, EXT1, EXT2, FBN1, FBN2, FGF1, FGF2, FIGNL1, FMOD, FN1, FZD1, GAPDH, GDF5, GLI2, GREM1, HDAC5, HOXD3, HPRT1, HSPG2, ICAM1, IFI27, IFIT1, IFIT3, IGF1R, IGF2, IGFBP5, INS-IGF2, ISG15, ITGA10, ITGA2, ITGA7, ITGAV, ITGB1, JUNB, LOX, LUM, MFAP2, MFAP5, MX1, MX2, NFYB, NPR3, OAS1, OAS3, PDGFA, PEPD, PLOD2, PLOD3, POSTN, PTHLH, SCARB1, SERPINH1, SFRP1, SGCD, SMAD3, SMAD6, SOX9, SPARC, TBX15, TBX3, TGFB2, TGFB3, TGFBR2, THBS1, THBS2, THBS3, TNFRSF11B, TUFT1, VCAM1, VDR, VEGFA, WWOX

Column: JBM4-2-257-s002.xlsx-Supp_Table_3_-_OB_AD_CC_markers-Fold_change_for_all_Adipocyte_markers_compared_between_hMSC-TERT_and_primary_hMSC
Caption: Supporting Tables S1  Click here for additional data file
Genes (12): ADIPOR1, ADIPOR2, BSCL2, CLTCL1, DLK2, LEP, PLIN2, PPARG, PPARGC1A, SLC27A1, SLC27A5, SLC27A6

Column: JBM4-2-257-s002.xlsx-Supp_Table_3_-_OB_AD_CC_markers-Fold_change_for_all_Chondrocyte_markers_compared_between_hMSC-TERT_and_primary_hMSC
Caption: Supporting Tables S1  Click here for additional data file
Genes (11): ANXA6, CCDC80, CD151, CD44, COL4A1, CTSB, FOXC1, FOXC2, MATN3, MIA, SOX9

Column: JBM4-2-257-s002.xlsx-Supp_Table_4_DE_TFs-Transcription_factors_significantly_differentially_regulated_between_hMSC-TERT_and_primary_hMSC
Caption: Supporting Tables S1  Click here for additional data file
Genes (135): ADNP, ALX1, AR, BACH2, BARX1, BCL11A, BCLAF1, CASZ1, CLOCK, CREB1, E2F2, EBF1, EGR1, EMX2, FOS, FOSB, FOSL1, FOXC1, FOXD4L1, FOXF2, FOXM1, GABPA, GATA2, GATA6, GLIS3, HES4, HEYL, HIF1A, HOXA2, HOXA4, HSF1, ID1, ID2, IRX3, IRX5, KCMF1, KLF10, KLF11, KLF12, KLF15, KLF7, LYL1, MAF, MAFB, MAFF, MKX, MXD1, MXI1, NFE2L3, NFKB2, NPAS1, NR3C2, PAX6, PCGF6, PITX2, PKNOX2, PLAG1, PRDM16, RARB, RAX2, RBPJ, RCOR2, RFX4, RORA, RUNX2, RUNX3, SALL2, SALL4, SHOX2, SIM2, SNAI2, SOX11, SOX4, SREBF1, STAT4, TBX18, TEAD2, TEF, TFAP2A, TFEC, THRA, TP63, TSC22D3, TSHZ2, ZFHX3, ZFP1, ZFP36L2, ZFX, ZMAT3, ZNF12, ZNF134, ZNF135, ZNF14, ZNF154, ZNF165, ZNF181, ZNF215, ZNF219, ZNF223, ZNF234, ZNF250, ZNF254, ZNF260, ZNF280B, ZNF286A, ZNF3, ZNF311, ZNF326, ZNF334, ZNF365, ZNF394, ZNF395, ZNF426, ZNF436, ZNF483, ZNF493, ZNF502, ZNF558, ZNF571, ZNF608, ZNF616, ZNF624, ZNF626, ZNF652, ZNF654, ZNF667, ZNF671, ZNF682, ZNF703, ZNF79, ZNF93, ZSCAN12, ZSCAN18, ZSCAN2, ZSCAN31

Column: JBM4-2-257-s002.xlsx-Supp_Table_5_All_TFs-Fold_change_for_all_OB_markers_compared_between_hMSC-TERT_and_primary_hMSC
Caption: Supporting Tables S1  Click here for additional data file
Genes (720): ADNP, ADNP2, AEBP2, AFF3, AHR, AIRE, ALX1, AR, ARID3A, ARID5B, ARNT2, ATF1, ATF3, ATF4, ATF6, ATOH7, BACH1, BACH2, BARX1, BATF3, BBX, BCL11A, BCL6, BCL6B, BCLAF1, BMAL1, BMAL2, BMP2, BNC1, BNC2, CASZ1, CBFB, CDC5L, CEBPA, CEBPB, CEBPG, CEBPZ, CIC, CIZ1, CLOCK, CREB1, CREB3, CREB3L1, CREB3L4, CREB5, CREBL2, CREBZF, CTCF, CUX1, CXXC1, DACH2, DBP, DDIT3, DEAF1, DLX1, DLX3, DLX5, DMTF1, DPF1, DPF2, DR1, DRAP1, E2F2, E2F3, E2F4, E2F5, E2F6, E4F1, EBF1, EBF3, EGR1, EGR2, EHF, ELF1, ELF2, ELF3, ELF4, ELK1, ELK3, EMX2, EN1, EPAS1, ERF, ESRRA, ETS1, ETS2, ETV2, ETV3, ETV4, ETV5, ETV6, EZH1, EZH2, FIZ1, FLI1, FOS, FOSB, FOSL1, FOSL2, FOXC1, FOXC2, FOXD2, FOXD4, FOXD4L1, FOXE3, FOXF2, FOXG1, FOXJ2, FOXJ3, FOXK2, FOXM1, FOXN2, FOXO1, FOXO3, FOXO4, FOXP1, FOXQ1, FOXS1, GABPA, GATA2, GATA6, GLI2, GLI3, GLIS3, GMEB1, GMEB2, GON4L, GSC, GZF1, HBP1, HES1, HES4, HEY1, HEY2, HEYL, HIC1, HIC2, HIF1A, HIF3A, HIVEP1, HIVEP2, HLX, HMBOX1, HOXA2, HOXA3, HOXA4, HOXA7, HOXB2, HOXB3, HOXB4, HOXB7, HOXC10, HOXC13, HOXC9, HOXD8, HSF1, HSF2, ID1, ID2, ID3, IKZF2, IKZF3, IKZF4, IKZF5, INSM1, IRF1, IRF2, IRF3, IRF6, IRF7, IRF8, IRF9, IRX1, IRX2, IRX3, IRX5, ISL2, JAZF1, JDP2, JUN, JUNB, JUND, KCMF1, KLF10, KLF11, KLF12, KLF13, KLF15, KLF2, KLF3, KLF4, KLF6, KLF7, KLF9, LEF1, LYL1, MAF, MAFB, MAFF, MAX, MAZ, MEF2A, MEF2D, MEIS1, MEIS2, MIDEAS, MIER1, MITF, MKX, MLLT3, MLX, MNT, MNX1, MSC, MSX1, MSX2, MTF1, MXD1, MXI1, MYB, MYBL1, MYBL2, MYC, MYCL, MYNN, MZF1, NFAT5, NFATC1, NFATC4, NFE2, NFE2L1, NFE2L2, NFE2L3, NFIA, NFIB, NFIC, NFIL3, NFIX, NFKB1, NFKB2, NFRKB, NFX1, NFYB, NFYC, NKRF, NKX3-1, NPAS1, NPAS2, NPAS4, NR1D2, NR1H2, NR1H3, NR1I2, NR2C2, NR2E1, NR2F1, NR2F2, NR2F6, NR3C1, NR3C2, NR4A2, NRF1, NSD2, OSR1, OSR2, OTP, PAWR, PAX6, PAX8, PBX1, PBX2, PBX3, PBX4, PCGF6, PHB2, PHF20, PITX1, PITX2, PKNOX1, PKNOX2, PLAG1, PLAGL2, POU2F1, POU3F2, POU6F1, PPARA, PPARD, PPARG, PRDM1, PRDM10, PRDM16, PRDM4, PRDM8, PREB, PROP1, PRRX1, PRRX2, RARA, RARB, RAX2, RBPJ, RCOR2, RCOR3, RELA, RELB, RERE, RFX1, RFX2, RFX3, RFX4, RFX5, RFX7, RFXANK, RLF, RORA, RREB1, RUNX1, RUNX2, RUNX3, RXRA, RXRB, RXRG, SALL2, SALL4, SATB1, SATB2, SCRT1, SHOX, SHOX2, SIM2, SIX1, SIX2, SIX4, SKI, SKIL, SMAD2, SMAD3, SMAD5, SNAI2, SNAPC4, SOX11, SOX12, SOX13, SOX18, SOX30, SOX4, SOX8, SOX9, SP1, SP110, SP2, SP3, SP4, SREBF1, SREBF2, SRF, STAT1, STAT2, STAT3, STAT4, STAT5A, STAT5B, STAT6, TBX1, TBX15, TBX18, TBX19, TBX2, TBX21, TBX22, TBX3, TCF12, TCF19, TCF20, TCF25, TCF3, TCF4, TCF7, TCF7L1, TCF7L2, TCFL5, TEAD2, TEAD3, TEAD4, TEF, TFAM, TFAP2A, TFAP4, TFCP2, TFDP1, TFDP2, TFE3, TFEC, TGIF1, THRA, TLX2, TOE1, TP53, TP63, TRERF1, TRPS1, TSC22D1, TSC22D2, TSC22D3, TSC22D4, TSHZ1, TSHZ2, TSHZ3, TUB, TWIST1, UBP1, UBTF, USF1, USF2, VDR, VEZF1, XBP1, YBX1, YBX3, YY1, ZBED4, ZBTB11, ZBTB14, ZBTB17, ZBTB2, ZBTB21, ZBTB24, ZBTB25, ZBTB3, ZBTB33, ZBTB34, ZBTB35, ZBTB38, ZBTB39, ZBTB4, ZBTB40, ZBTB41, ZBTB43, ZBTB44, ZBTB45, ZBTB47, ZBTB48, ZBTB5, ZBTB6, ZBTB7A, ZBTB7B, ZBTB9, ZEB1, ZFHX2, ZFHX3, ZFHX4, ZFP1, ZFP3, ZFP30, ZFP36L1, ZFP36L2, ZFP37, ZFP62, ZFP64, ZFP69B, ZFP82, ZFPM1, ZFPM2, ZFX, ZFY, ZHX2, ZHX3, ZIK1, ZKSCAN1, ZKSCAN2, ZKSCAN3, ZKSCAN4, ZKSCAN5, ZKSCAN7, ZMAT3, ZNF10, ZNF112, ZNF12, ZNF132, ZNF133, ZNF134, ZNF135, ZNF136, ZNF138, ZNF14, ZNF140, ZNF142, ZNF143, ZNF146, ZNF148, ZNF154, ZNF16, ZNF160, ZNF165, ZNF174, ZNF175, ZNF18, ZNF181, ZNF182, ZNF189, ZNF195, ZNF2, ZNF200, ZNF202, ZNF205, ZNF211, ZNF213, ZNF215, ZNF217, ZNF219, ZNF22, ZNF223, ZNF224, ZNF225, ZNF226, ZNF227, ZNF230, ZNF232, ZNF234, ZNF235, ZNF236, ZNF239, ZNF24, ZNF248, ZNF25, ZNF250, ZNF251, ZNF254, ZNF256, ZNF26, ZNF260, ZNF263, ZNF266, ZNF268, ZNF274, ZNF275, ZNF276, ZNF277, ZNF280B, ZNF280C, ZNF280D, ZNF281, ZNF282, ZNF283, ZNF286A, ZNF3, ZNF30, ZNF300, ZNF302, ZNF304, ZNF311, ZNF317, ZNF318, ZNF319, ZNF32, ZNF320, ZNF326, ZNF329, ZNF331, ZNF333, ZNF334, ZNF335, ZNF337, ZNF33A, ZNF33B, ZNF34, ZNF341, ZNF343, ZNF350, ZNF354A, ZNF358, ZNF365, ZNF37A, ZNF383, ZNF384, ZNF385A, ZNF385B, ZNF385D, ZNF394, ZNF395, ZNF398, ZNF407, ZNF408, ZNF414, ZNF415, ZNF416, ZNF419, ZNF423, ZNF426, ZNF430, ZNF433, ZNF436, ZNF438, ZNF439, ZNF442, ZNF444, ZNF45, ZNF462, ZNF467, ZNF470, ZNF471, ZNF473, ZNF480, ZNF483, ZNF484, ZNF485, ZNF486, ZNF490, ZNF491, ZNF493, ZNF500, ZNF502, ZNF503, ZNF511, ZNF512, ZNF513, ZNF514, ZNF517, ZNF518A, ZNF519, ZNF526, ZNF529, ZNF532, ZNF543, ZNF544, ZNF549, ZNF550, ZNF557, ZNF558, ZNF561, ZNF562, ZNF563, ZNF564, ZNF565, ZNF566, ZNF567, ZNF571, ZNF574, ZNF576, ZNF579, ZNF583, ZNF584, ZNF585A, ZNF586, ZNF589, ZNF593, ZNF605, ZNF608, ZNF609, ZNF613, ZNF615, ZNF616, ZNF618, ZNF621, ZNF622, ZNF623, ZNF624, ZNF626, ZNF627, ZNF629, ZNF641, ZNF644, ZNF652, ZNF654, ZNF655, ZNF658, ZNF667, ZNF668, ZNF669, ZNF671, ZNF672, ZNF680, ZNF682, ZNF684, ZNF688, ZNF689, ZNF691, ZNF692, ZNF696, ZNF697, ZNF699, ZNF7, ZNF700, ZNF703, ZNF706, ZNF707, ZNF713, ZNF74, ZNF75A, ZNF75D, ZNF76, ZNF761, ZNF77, ZNF771, ZNF777, ZNF79, ZNF823, ZNF83, ZNF830, ZNF839, ZNF84, ZNF875, ZNF91, ZNF93, ZNFX1, ZSCAN12, ZSCAN16, ZSCAN18, ZSCAN2, ZSCAN21, ZSCAN25, ZSCAN26, ZSCAN29, ZSCAN31, ZSCAN32, ZSCAN5A, ZSCAN9, ZXDB, ZXDC, ZZZ3

Column: JBM4-2-257-s002.xlsx-Supp_Table_6A_-_MAGE-Unnamed_1
Caption: Supporting Tables S1  Click here for additional data file
Genes (625): ABCA3, ABCA7, ABL2, ABLIM3, ABTB3, ACAP1, ACAT2, ACBD7, ACOT11, ACSL5, ACTC1, ADAM12, ADAMTSL4, ADGRE1, ADGRG6, ADGRL1, ADPRHL1, AEBP1, AGT, AHNAK2, AKR1B10, ALOX5AP, ALPL, AMY2A, ANGPTL4, ANKRD24, ANKRD29, ANXA3, APOE, ARHGAP31, ARHGAP44, ARHGEF35, ARL4A, ARRDC4, ASB5, ASF1B, ASPM, ATL1, ATOH8, ATP5MK, ATP7B, AURKB, BAALC, BACH2, BARX1, BCHE, BCL11A, BEND5, BEX1, BEX2, BEX4, BHLHE41, BHMT2, BMP4, BMPER, BPGM, BPIFB4, BST2, C1QTNF1, C2CD2L, C3orf70, CA9, CADM3, CAPS, CARD10, CASP8, CASZ1, CATSPERT, CBX2, CCDC149, CCDC81, CCDC89, CCL28, CCN5, CCN6, CCNO, CD109, CD163L1, CD200, CD24, CD300C, CD40, CD70, CD79B, CD9, CDC42EP3, CDCA3, CDH10, CDH15, CDH18, CDK18, CDKN1C, CDKN2A, CDKN2B, CDKN3, CDO1, CENPA, CENPE, CENPF, CENPM, CEP170, CES1, CES4A, CFAP107, CGNL1, CHCHD7, CHI3L1, CITED4, CLCA2, CLDN11, CLEC3B, CLIC3, CLIC6, CLOCK, CNN1, CNTNAP3, COL10A1, COL18A1, COL4A5, COL4A6, COLEC12, COMP, CORO2B, COXFA4L2, COXFA4L3, CPN2, CRIP1, CRISPLD1, CRISPLD2, CSAG1, CSAG2, CSAG3, CSDC2, CSDE1, CSF2RA, CST6, CT47A7, CTSZ, CXCL6, CYBA, CYP27A1, CYP4F11, DCDC2, DCHS1, DCLK2, DDX43, DHCR24, DHCR7, DIRAS3, DMD, DNAH11, DNAJA4, DNAL1, DPY19L3, DPYSL4, DST, DYSF, ECM1, EDNRA, EFHD1, EFNB3, EGFLAM, EIF4E3, ELAPOR2, ELK4, EMILIN2, EMX2, EPC1, EPG5, EPHX2, ERAP2, ERBB3, ERGIC1, ESM1, EYA1, EYA4, F2RL2, F8A3, FABP3, FADS1, FAIM, FAM107A, FAM133A, FAM13A, FAM174B, FAM241B, FAM43A, FBLN2, FERMT1, FES, FGF5, FGF7, FHDC1, FHIT, FKBP9, FMN2, FOLR3, FOS, FOSB, FOXD4L1, FOXM1, FRAS1, FRMD5, FSD1, FZD3, FZD9, GABRE, GAGE12G, GALNT15, GALNT16, GARIN5A, GATA2, GCNT3, GFPT2, GFRA1, GMFG, GOLGA8A, GPNMB, GPR37, GPR84, GPRC5C, GPX7, GSTM3, GSTO2, GUCA1B, HAS2, HCLS1, HEATR3, HECW2, HENMT1, HEYL, HHIP, HJURP, HLA-DMB, HLA-DRA, HLA-DRB4, HMMR, HNMT, HOXA10, HOXC8, HRK, HSD17B14, HSD17B6, HSF1, HSPA12A, HSPB6, HSPB8, HTR2A, ICAM2, ID1, ID2, ID4, IGDCC4, IGFBP1, IGFBP2, IGFL3, IGSF3, IL15RA, IL1RAPL1, ING3, INSC, INSIG1, IRAK3, ISLR, ISYNA1, ITGA6, ITGA8, ITGB1BP1, ITGB3, ITM2B, ITM2C, JRKL, JUP, KANK1, KCNE4, KCNIP3, KCNMB1, KCNMB4, KCNS1, KCNS3, KIF20A, KIF26B, KIF2C, KIF4A, KLF7, KLHDC10, KLHL35, KLRD1, KRT14, KRT16, KRT80, KRT86, KRT9, L3MBTL1, LAMA3, LARGE1, LBH, LCE2A, LCNL1, LCP1, LEP, LIMK2, LIPC, LPCAT2, LRP4, LRRC17, LRRN4, LSP1, LSS, LTBP1, LXN, LYL1, MAFB, MAGEA12, MAGEA6, MAGEC2, MAMDC2, MANEA, MAP2, MAP6, MARCKSL1, MASP1, MBP, MCOLN3, MCTP1, METTL21A, METTL27, METTL9, MFAP4, MFF, MGARP, MGLL, MGP, MKI67, MKX, MLPH, MMP23B, MMP3, MPP1, MRAP2, MS4A6A, MSANTD2, MSLN, MT1F, MT1M, MUTYH, MVD, MXD3, MXI1, MXRA5, MYO1D, MYOM2, MYOZ1, MYPN, NBPF9, NCALD, NDN, NDP, NDRG4, NEFM, NEK2, NES, NFE2L3, NID2, NIPAL2, NKX3-2, NLGN1, NLGN4X, NLRP2, NMB, NMU, NNAT, NPAS1, NPEPL1, NRN1, NTRK3, NUDT14, NUDT7, NUP58, OLFM1, OLR1, OR2H2, OSBP2, OSCAR, OXCT2, P4HA1, P4HA3, PAGE2, PAGE2B, PAGE5, PALM, PALMD, PAX6, PCDH10, PCDH7, PCDHB4, PCOLCE2, PCSK5, PCSK9, PDE4B, PDE4D, PDGFRL, PDK3, PDLIM3, PDPN, PGF, PIEZO2, PIF1, PIMREG, PKMYT1, PKP2, PLA2G5, PLEKHA7, PLGLB2, PLK1, PLPP2, PLPPR4, PLXDC2, PLXNA4, PNKD, PNMA2, PNMA8A, PODN, POLQ, PPFIA4, PPP1R13L, PPP1R14A, PPP1R3C, PPP2R2C, PRDM16, PREX1, PRSS12, PRUNE2, PRXL2A, PSG1, PSG2, PSG4, PSG7, PTER, PTGDS, PTGER1, PTGES, PTGS1, PTGS2, PTPRD, PTPRE, PTPRN, PTPRU, PYROXD1, QPCT, RAB20, RAB23, RAB38, RADIL, RARB, RARRES1, RARRES2, RASGRP1, RASGRP3, RASIP1, RBP1, RCAN1, RCOR2, RDH13, REEP6, RENBP, RGL3, RGPD1, RGS12, RGS7, RHOJ, RINL, RIOX2, RIPK3, RNF144B, ROCK1, RPL22L1, RTL8B, RTL9, RUNX2, RYBP, SACK1D, SACK1H, SALL4, SAPCD2, SCN9A, SCRG1, SCRN1, SCUBE3, SEL1L2, SELENOP, SEMA3A, SEMA3F, SERPINA5, SERTAD4, SEZ6L2, SFRP4, SFTPD, SGCD, SH2D5, SHISA2, SIKE1, SINHCAF, SLC16A2, SLC16A9, SLC22A3, SLC24A3, SLC29A4, SLC2A8, SLC2A9, SLC35F2, SLC35F3, SLC38A1, SLC39A8, SLC43A2, SLC45A3, SLC47A1, SLC5A3, SLCO2B1, SLPI, SMC2, SMOC1, SMPDL3A, SNAP25, SOD3, SOX11, SPAG4, SPINT2, SREBF1, STAT4, STC2, STK16, STK32C, STMN2, STMN3, SUGP1, SULF2, SUPT3H, SVEP1, SYBU, SYN1, TACC3, TARS3, TCEAL7, TDRD9, TEAD2, TEK, TENM4, TENT5C, TERT, TES, TF, TFAP2A, TGFB2, TGIF2, THNSL2, TIMP4, TIPE1, TJP2, TLE3, TLL1, TLR4, TM4SF20, TM4SF4, TMEFF2, TMEM130, TMEM154, TMEM71, TMSB15A, TNFAIP6, TNFRSF6B, TNFSF9, TP53TG3, TP63, TRABD2A, TRIM58, TRIM7, TRMT1L, TROAP, TSC22D3, TSHZ2, TSPAN13, TSPAN18, TUBB2B, TXNIP, TYMP, UBE2C, UBE2E1, UBQLNL, UCHL1, UCN2, UGT2B17, ULBP1, VANGL2, VIT, VSNL1, VWA1, VWCE, WAC, WDR62, WDR86, WNK4, XRN2, XYLT1, ZDHHC14, ZFP2, ZNF135, ZNF154, ZNF181, ZNF185, ZNF215, ZNF280B, ZNF286A, ZNF334, ZNF365, ZNF404, ZNF518B, ZNF624, ZNF654, ZNF667, ZNF703, ZNF804A, ZSCAN18, ZSWIM5, ZWINT

Column: JBM4-2-257-s002.xlsx-Supp_Table_6B_-_iMSC3_MAGE-Unnamed_1
Caption: Supporting Tables S1  Click here for additional data file
Genes (512): ABLIM1, ACOX2, ACTC1, ADAM19, ADAMTS5, ADD1, ADD3, ADGRA2, ADGRF5, ADM, ADTRP, AFF3, AGO2, AKR1C3, AKR1C4, ALG5, ALPL, AMY1C, ANGPTL4, ANKRD30A, ANLN, ANO1, ANXA10, AOX1, AP2A1, APCDD1L, APLP2, APP, APPL2, ARF3, ARL14EP, ASNS, ASS1, ASXL1, ATN1, ATOH8, AXL, B2M, BAALC, BACE2, BAIAP2L1, BAIAP2L2, BANP, BCHE, BST1, BST2, C11orf87, C14orf132, C1R, C1orf198, CA12, CALB2, CAMK2N1, CARD10, CASP1, CATSPER2, CAV1, CAV2, CBR3, CCBE1, CCDC80, CCDC81, CCL2, CCL26, CCL5, CCN6, CCND1, CD163L1, CD24, CD248, CD70, CDC42BPB, CDC42SE1, CDCP1, CDH11, CDH18, CDH2, CDK6, CDKN1B, CDKN3, CEBPD, CENPA, CENPV, CEP15, CEPT1, CERCAM, CFB, CHCHD10, CHST15, CHSY3, CITED2, CKS2, CLDN11, CLEC11A, CLEC2D, CLEC3B, CLIC3, CMBL, CMTM7, CNN1, CNOT12, CNST, COL11A1, COL6A3, COL7A1, CRABP2, CRIP1, CRIP2, CRLF1, CSAG1, CSF2RA, CTHRC1, CTSC, CTSL, CTXN1, CXCL12, CXCL6, CXCL8, CYBA, CYP1B1, DAAM2, DAZ4, DBNDD2, DCBLD2, DCN, DDIT4, DEPTOR, DHRS3, DHRS9, DIAPH3, DIO2, DIRAS3, DKK1, DLL3, DMPK, DNAJB9, DPM1, DRAM1, DSP, DUSP3, DUSP6, EBP, ECHDC3, ECM1, EDNRA, EFEMP1, EFHD1, EIF2S3, ELN, ENG, ENPP1, EPHA5, EPHB1, EPSTI1, ERAP2, ERBB3, ERI3, ERRFI1, ETV5, EYA2, F2RL1, F3, FAM107B, FAM133A, FAM20C, FAM43A, FBLN1, FBXL5, FEZ1, FHIP2A, FHL1, FHOD3, FICD, FKBP1A, FLNA, FLNB, FN1, FNDC1, FOXM1, FRMD6, FST, FSTL3, FTH1, FUOM, FYN, G6PD, GAGE12B, GAGE12C, GAGE12D, GAGE12E, GAGE12F, GAGE12G, GAGE12H, GAGE12I, GAGE12J, GAGE2A, GAGE2B, GAGE2E, GAGE4, GAGE5, GAGE6, GAGE7, GAGE8, GBP1, GBP2, GDF15, GFPT1, GFRA1, GLIPR2, GNL3L, GOLIM4, GPAA1, GPT2, GREM1, GSDMD, H1-0, H1-10, H2AX, H4C3, HAPLN1, HAS2, HAS3, HBEGF, HEG1, HERC4, HERC6, HERPUD1, HFE, HHIP, HLA-B, HLA-C, HLA-DPA1, HLA-F, HNRNPC, HNRNPL, HOMER2, HOXB2, HOXC4, HS3ST3A1, HSD17B12, HSPA5, HSPB7, HSPE1, HTRA1, IDS, IER3, IFI35, IFI6, IFIT1, IFITM3, IGF2BP3, IGFBP1, IGFBP3, IGFBP5, IL10RB, IL11, IL6, IL6ST, ILF3, ILK, IRS1, ISLR, ITGA11, ITGA2, ITPRIPL2, JAM3, KBTBD11, KCNG1, KCTD15, KCTD20, KCTD5, KDELR3, KIF20A, KPNA2, KRT14, KRT18, KRT19, KRT34, KRT7, KRT80, KRT81, KRTAP2-1, KTN1, LAPTM4A, LAPTM4B, LAPTM5, LARGE1, LCP1, LGALS3BP, LGMN, LITAF, LMO2, LMOD1, LOXL1, LOXL3, LOXL4, LRRC2, LRRC32, LRRN3, MAGEA6, MAGEC2, MALL, MAN2A1, MAP2K2, MARCKSL1, ME3, MEGF6, MFGE8, MGMT, MGP, MGRN1, MICAL2, MID1, MKI67, MLLT11, MLPH, MMP2, MOXD1, MTAP, MTHFD2, MUC1, MVP, MXD3, MYC, MYL9, MYO1B, MYO1D, MYPN, NACC1, NAV2, NCEH1, NDN, NEK2, NETO2, NFIB, NFIC, NID2, NLGN1, NOL7, NOMO1, NRIP3, NT5DC2, NTM, NTN4, NUF2, NUSAP1, NXN, OAS2, OAS3, OCIAD2, ODC1, OLR1, OXTR, P4HA1, P4HA2, PABPC3, PABPN1, PAGE5, PAK1IP1, PALMD, PARP12, PARP9, PEG10, PENK, PHGDH, PHLDA1, PHLDA2, PIR, PITX1, PITX2, PKIA, PLAAT3, PLAUR, PLCXD1, PLD6, PLEC, PLEK2, PLIN2, PLPPR4, PMEPA1, PNMA2, PNMA8A, PNPLA2, PNPT1, POSTN, POTEM, PRKCSH, PRMT6, PRNP, PRRC2A, PRRX1, PRUNE2, PSAT1, PSG1, PSG4, PSG7, PSMB8, PSMB9, PTGER2, PTGFRN, PTGS2, PTHLH, PTPN11, PTTG1, QSOX1, RAP1GAP2, RASD1, RASIP1, RBPMS2, RCAN2, RECK, RELN, RGS4, RHOBTB3, RNLS, RPS23, RRBP1, RSPRY1, RSRP1, RTN1, RUVBL2, SAPCD2, SCARA3, SCRG1, SCUBE3, SDC4, SDF2L1, SEL1L3, SERP2, SERPINB1, SEZ6L2, SF1, SFRP1, SGCD, SGCE, SGK1, SIRPA, SLC12A8, SLC14A1, SLC20A1, SLC22A17, SLC2A3, SLC2A5, SLC35F2, SLC7A14, SLC7A5, SMAD3, SNCA, SNRPN, SNTB1, SOWAHC, SOX11, SOX9, SPRED1, SPRY2, SPRY4, SPTBN1, SSR1, SSX1, STAT1, STK32B, STOM, SULF1, TAF13, TAF15, TAPBP, TARS1, TBC1D19, TBX2, TCF4, TENM4, TERT, TFRC, TGM2, THBS2, TIMP1, TLE4, TMEFF2, TMEM158, TMEM200A, TNFAIP3, TNFAIP6, TNFRSF19, TP53I11, TP53INP2, TPM1, TRIB3, TSC22D1, TSKU, TSPAN13, TSPYL5, TUBA1A, TXNRD1, UBA7, UCHL1, VAMP8, VGLL3, VSIR, WLS, WNK4, WNT5A, YRDC, YWHAE, ZFP36L2, ZNF135, ZNF14, ZNF148, ZNF415, ZNF423, ZNF518B, ZNF682, ZSCAN18
